Source: Rummagene, which extracts columns of genes from supplementary tables. Genes are given as human symbols even where the study used another organism, and not in the table's order.

Genes (35): ADIRF, ARHGEF3, ARL4C, ASPN, CCND2, CPM, CTSK, EPAS1, F3, GDF15, GMNN, GREM2, HAS2, HMOX1, KRT34, LRRC17, MATN2, MFAP3, MT1M, NAGPA, OLFML1, PID1, PLPPR4, RAB27A, RARG, RECK, SELENOP, SHROOM2, SLC14A1, SLC2A3, SPP1, SQSTM1, TUFT1, TXNIP, WNT2
Column: v1.xml-Table_3-GeneSymbol

Paper: PMC2795064
